Gene lists read by software from the paper's tables and supplementary files (Rummagene). Names were converted to human gene symbols, whatever the organism studied; row order is not kept.

Genes (11): BRAF BTK CD33 CD44 CD52 EGFR ERBB2 IL3RA KIT MYC PDGFRA
Column: 13045_2015_Article_113.nxml--Unnamed_1
Caption: PI3K, mTOR, MEK, Smoothened, Notch, Wnt, heat shock proteins, and Bcl-2 family members. Table **5**  Molecular targets detectable in neoplastic stem cells (NSC)CD20CD33CD44CD52CD123EGFRERBB2KITPDGFRAHedgehogBRAFBTKmTORMYCCD26/DPPIVCD184/CXCR4-VEGF-VEGFRSCF-KIT-axis-

Paper: PMC4345016
